Gene lists read by software from the paper's tables and supplementary files (Rummagene). Names were converted to human gene symbols, whatever the organism studied; row order is not kept.

Genes (5): C3 C6 C4A C5 C7
Column: 13659_2015_Article_62.pdf-13-C2

Paper: PMC4488150
